Source: Rummagene, which extracts columns of genes from supplementary tables. Genes are given as human symbols even where the study used another organism, and not in the table's order.

Genes (46): TMEM132C, PGK1, HPRT1, GBX2, SOX1, FOXG1, NANOG, CER1, LEFTY2, DNMT3B, KLKB1, CRIPTO, EN1, EOMES, GSTM1, DLX5, FOXD3, SIX6, LHX2, DPPA3, PTPRB, STMN4, SOX2, SLC7A11, TBXT, PAX6, GSC, MIXL1, NODAL, RAX, VSX2, GATA4, MEIS1, NR5A2, OTX2, ARSL, TDRD7, BMPER, CBR3, POU5F1, KLF4, LIMCH1, RAB17, B2M, SOX17, ANXA1
Column: szad028_suppl_supplementary_data.pdf-0-Gene
Caption: was performed using PrimeTime Gene Expression master mix and PrimeTime gene assays listed in **Supplementary Table S1**  Click here for additional data file

Paper: PMC10267581
